Paper: PMC5869386
Source: Rummagene, which extracts columns of genes from supplementary tables. Genes are given as human symbols even where the study used another organism, and not in the table's order.

Column: toxins-10-00098.nxml--Gene
Caption: 2 μL of cDNA. Primers were designed using Primer3 software [37] (Cambridge, MA, USA) (**Table 1**)  Primers used in RTqPCR. VIM-vimentin; ZEB1—zinc finger E-box binding homolog 1; TGFβ1—transforming growth factor β1; ESR1-estrogen receptor α; MMP-2—metalloproteinase 2; MMP-9—metalloproteinase 9; RPLP0—ribosomal protein P0; RPS17—ribosomal protein R17; H3F3A—histone H3.3A; bp—base pairH3F3AMMP-2MMP-9RPLP0RPS17TGFβ1ZEB1ZEB2VIM
Genes (8): ZEB1, MMP9, RPLP0, VIM, ZEB2, MMP2, RPS17, H3-3A
